Paper: PMC11169501 (part 1 of 2)
Gene lists read by software from the paper's tables and supplementary files (Rummagene). Names were converted to human gene symbols, whatever the organism studied; row order is not kept.

Column: 41467_2024_48259_MOESM4_ESM.xlsx-Gene_Abbreviations_and_Names-Gene_ID
Genes (69): ACE ACSL1 ADAM8 BCL3 BDKRB1 BRD4 CASP1 CASP4 CASP5 CEACAM6 CEACAM8 CSF2RB CTSG CYB5R4 DEFA3 DEFA4 ECE2 FCGR2A FCGR3B FGFR2 FOXO3 FPR1 FPR2 FURIN GABARAPL2 GBP1 GBP4 GBP5 GCLC HIF1A HLA-E HMBS HSD17B11 HSPA1A IFIT2 IFIT5 IRF1 LCP1 LHX2 LIMK2 LYL1 MAPK14 MCL1 MX1 NCF4 NDUFB3 NFKBIA NLRC4 NLRP1 NLRP3 NOD2 PSMB9 RHD RNF14 SHOX2 SLC2A1 SOCS3 SOD2 SP100 ST3GAL1 STAT1 SUZ12 TAL1 TAP1 TAX1BP1 TLR1 TLR5 TM7SF2 UBE2M

Column: 41467_2024_48259_MOESM4_ESM.xlsx-Fig_1A-gene_name; 41467_2024_48259_MOESM4_ESM.xlsx-Fig_1C-Gene; 41467_2024_48259_MOESM4_ESM.xlsx-Fig_3A-gene_name; 41467_2024_48259_MOESM4_ESM.xlsx-Fig_3B-gene_name; 41467_2024_48259_MOESM4_ESM.xlsx-Fig_3C-gene_name; and 2 more
Genes (1436): A4GALT ABCD1 ABCG2 ABHD14B ABHD15 ABHD3 ABHD4 ABHD6 ABL1 ABTB3 ACAA2 ACADS ACADVL ACE ACHE ACOD1 ACP2 ACP5 ACSL6 ACSM3 ADAMTS2 ADAMTS3 ADARB1 ADAT1 ADCY9 ADD1 ADD2 ADGRG5 ADISSP ADNP ADNP2 AEBP1 AEN AFF3 AGAP3 AGBL5 AGO1 AGPAT3 AGPAT4 AHDC1 AHSP AIDA AK7 AKAP8L AKNA AKR7A2 AKT1 AKT1S1 AKT2 ALAD ALDH5A1 ALDH6A1 ALDOC ALKBH5 ALOX15B ALS2 AMBRA1 AMFR AMMECR1L AMPD2 AMPD3 ANK1 ANKH ANKLE1 ANKRD22 ANKRD27 ANKRD9 ANOS1 ANXA3 ANXA7 AP1B1 AP2B1 AP2M1 AP2S1 AP3S2 APOBEC3C APOC1 APOE APOL1 APOL2 APOL4 APOL6 APOO AQP1 ARAF ARG2 ARHGAP17 ARHGAP23 ARHGAP35 ARHGEF12 ARHGEF37 ARHGEF5 ARID1B ARIH2 ARL10 ARL4A ARL4D ARL6IP1 ARNT ARRDC2 ART4 ASAP3 ASB13 ASPRV1 ASXL1 ATF5 ATG13 ATG14 ATG2B ATG4D ATG9A ATN1 ATOSB ATP1B1 ATP23 ATP2A3 ATP2B1 ATP5F1B ATP6V1D ATXN1L ATXN2L ATXN7L1 AUH AXIN1 AZU1 B3GNT7 B4GALT1 B4GALT3 BABAM1 BACE2 BAG6 BAHD1 BAMBI BAP1 BATF2 BAZ1A BBC3 BBS12 BBS7 BCAM BCAS3 BCAT1 BCL2A1 BCL2L11 BCL2L13 BCL2L15 BCL7A BCL9L BCOR BHLHE40 BLCAP BLK BLTP2 BLTP3A BMF BNIP3L BORCS6 BPGM BRAT1 BRD3 BRD4 BRPF3 BSDC1 BSG BSPRY BST2 BTBD9 BTD BTF3 C16orf86 C1QA C1QB C1QC C1orf116 C21orf58 C21orf91 C2CD2L C6orf62 C9orf152 C9orf153 CA1 CA2 CA3 CABIN1 CABP4 CALCOCO1 CALHM1 CALHM2 CAMK1D CAMSAP1 CAPNS1 CAPRIN2 CARD16 CARHSP1 CARNS1 CASP1 CASP2 CASP4 CASTOR2 CAT CBFA2T2 CBFA2T3 CBLB CBX7 CCDC106 CCDC157 CCDC194 CCDC57 CCDC6 CCDC69 CCDC9B CCNDBP1 CCNE2 CCNG1 CCNI CCNY CCS CD22 CD24 CD274 CD79A CD79B CD80 CD84 CD99 CD99L2 CDC42EP4 CDIPT CDK16 CDKN1B CDKN2C CDR2 CDYL2 CEACAM1 CEACAM6 CEACAM8 CEBPE CELSR2 CENPB CEP135 CEP57L1 CETN2 CFAP161 CFAP97D1 CGAS CHORDC1 CHP1 CHPT1 CHRAC1 CHRNB2 CHST7 CIB1 CIC CIRBP CISD2 CITED2 CIZ1 CLCF1 CLCN2 CLCN3 CLDN5 CLDN7 CLEC5A CLEC6A CLIC2 CLIP2 CLIP3 CLN8 CLPB CLPS CLPX CMAS CMKLR1 CNKSR1 CNN3 CNNM3 CNNM4 CNOT12 CNPPD1 CNR2 COL6A2 COL6A3 COPS2 COPS3 COQ10B COQ8A CPOX CPT1A CPTP CREB3L1 CREB3L3 CREBL2 CREG1 CRKL CRPPA CRTC2 CRYL1 CSDE1 CSF1R CSNK1G2 CSNK2A1 CSNK2A2 CSNK2B CSTA CTBP1 CTCF CTDNEP1 CTIF CTNNAL1 CTSB CTSF CTSG CUEDC1 CUL4A CXCL10 CXCL9 CXCR6 CXXC5 CYB5A CYB5R1 CYB5R3 CYBRD1 CYP4F12 DAAM2 DAB2IP DAG1 DAP DAPK1 DAPP1 DBN1 DCAF11 DCAF5 DCAF8 DCLRE1B DCP1B DCTN4 DDB1 DDHD2 DDIT4 DDX6 DEFA4 DEPP1 DESI1 DHRS12 DHRS9 DHX32 DHX40 DIAPH1 DIPK1B DMC1 DMWD DNAH17 DNAJB11 DNAJC18 DNAJC4 DNASE2 DNMBP DOHH DPCD DRC8 DSP DSTYK DTHD1 DTX1 DTX4 DUSP15 DUSP16 DUSP2 DUSP7 DUSP8 DVL2 DVL3 DYNLL1 DYNLL2 DYNLT1 DYRK1B DYRK3 E2F1 E2F2 EBF1 ECSIT EEF2 EEF2K EFNA3 EHD3 EIF1 EIF2AK1 EIF2AK4 EIF2D EIF3J EIF4G1 EIF5 EIF5A ELANE ELF3 ELOVL6 EMC3 EMID1 ENAM ENDOD1 ENKUR ENPP2 ENTPD5 ENTREP3 EOMES EP400 EPB42 EPCAM EPHB2 EPHB4 EPHB6 EPHX1 EPM2A EPN1 EPOR EPS8 ERAL1 ERF ERFE ERG ERMAP ERVFRD-1 ESYT1 ETV7 EXOC6B EZR F2R FAH FAM117A FAM131A FAM167A FAM20B FAM234A FAM234B FAM241A FAM3A FAM43A FAM53B FAM78A FAM89B FANCB FANCL FANK1 FAS FBLN2 FBXL18 FBXL20 FBXL4 FBXO10 FBXO30 FBXO34 FBXO42 FBXO6 FBXO9 FBXW4 FBXW5 FCGR1A FCGR3B FCHO1 FCMR FCRL3 FDFT1 FECH FEM1B FHDC1 FHL3 FIS1 FKBP1B FLNA FMNL2 FN3K FNBP1 FNDC10 FOXJ2 FOXK2 FOXN3 FOXO1 FOXO3 FOXO3B FOXO4 FOXP4 FRMPD3 FTH1 FUCA1 FURIN FUZ FYCO1 FZR1 GABARAPL1 GABARAPL2 GAL GALNT10 GALNT6 GAPVD1 GARRE1 GATAD2A GATAD2B GBP1 GBP2 GBP3 GBP4 GBP5 GBP6 GCLC GCNT2 GDE1 GDF15 GDPD5 GET3 GFOD1 GFOD2 GFUS GGA2 GHDC GHITM GID4 GID8 GIPC1 GIPC3 GIT1 GLG1 GLUL GMPR GNA11 GNAS GNL1 GPAA1 GPATCH8 GPI GPNMB GPR137 GPR55 GPR65 GPRIN1 GPX1 GPX4 GRAMD1B GRB10 GSDMC GSK3A GSPT1 GTF2I GYPB GYPE H1-0 H1-10 H1-2 H2AC25 H2AJ H3-3B HACD1 HACD4 HADHA HBB HBD HBM HBQ1 HBS1L HCAR2 HCAR3 HCFC1 HDAC3 HDAC5 HDGF HECTD1 HECTD3 HECTD4 HELB HEPACAM2 HERC1 HES6 HEXIM1 HGD HGSNAT HIGD1A HILPDA HIP1R HIPK1 HK1 HLA-DOA HLA-DQA2 HLX HMBS HMG20B HMGA1 HNRNPH2 HNRNPUL1 HNRNPUL2 HOXB2 HPS1 HPS6 HPSE HSF1 HSP90AA1 HSPA1A HSPE1 HUWE1 IBA57 IDO1 IDO2 IFI16 IFI27 IFIT1B IFNLR1 IFRD2 IFT122 IGF2 IGF2BP2 IKZF3 IL10RA IL1B IL24 IL40 ILRUN INF2 INHBA INPP5K INTS3 IP6K1 IRF1 IRF2BP1 IRF2BP2 IRF3 ISCA1 ISCU ITGA10 ITGA9 ITGAD ITGB3 ITPKB ITPR1 JADE1 JADE2 JCHAIN JMY JUND JUP KANK2 KANSL3 KAT6B KATNB1 KCNAB2 KCNH2 KCNJ2 KCNMA1 KCNQ1 KCTD20 KDM2B KDM3A KDM3B KDM5B KEL KHNYN KIAA0930 KIAA1191 KIF26A KIZ KLF1 KLF11 KLF13 KLF16 KLF3 KLHDC2 KLHDC3 KLHDC7B KLHDC8A KLHL18 KLHL21 KLHL24 KLK1 KMT5C KPNA1 KPNA6 KRT5 LAG3 LAMB2 LAPTM4B LARGE1 LARP1 LARP1B LAYN LCP2 LDLRAD4 LFNG LGR4 LHPP LHX2 LIMD1 LIPM LMNB1 LMOD1 LNX2 LPCAT2 LPIN2 LRFN3 LRP5 LRRC2 LRRC47 LRRC56 LRRC8A LSM12 LTBP4 LYL1 MACIR MACO1 MADD MAF1 MAFK MAN1A1 MAN1B1 MAN2A2 MAOA MAP1LC3B MAP2K2 MAP2K3 MAP2K7 MAP3K14 MAP3K20 MAP3K7CL MAP4 MAP4K1 MAP7D1 MARF1 MARK4 MAVS MAZ MBD3 MBOAT2 MCM3AP ME1 MECP2 MED25 MEPCE MEX3D MFHAS1 MFN2 MFSD2A MFSD2B MFSD6 MGAT3 MGLL MGME1 MICAL3 MICALL2 MIDEAS MIF4GD MIMS2 MINK1 MITD1 MKNK2 MLC1 MLKL MLXIP MMP24OS MN1 MND1 MNDA MOK MOSPD1 MPC2 MPIG6B MPO MPP1 MPRIP MPST MPZL2 MRPL37 MRPS16 MS4A12 MS4A3 MSI2 MT-CO1 MTCL2 MTHFD1 MTHFR MTMR1 MTMR12 MTMR8 MTSS1 MTSS2 MTURN MVB12B MXD3 MXD4 MXI1 MYL6B MYLIP MYO18A MYO1C MYO7A MYRF NAA80 NAGLU NAPA NARF NATD1 NAV1 NBAS NCAPG NCEH1 NCKIPSD NCOA4 NCOA6 NCOR2 NDUFAF3 NDUFB3 NECAB3 NECTIN1 NEDD4L NEIL3 NELFB NFATC1 NFATC2 NFATC3 NFE2L2 NFIC NHLRC4 NHSL3 NKX3-1 NLN NME4 NMI NOMO2 NOP9 NOTCH3 NPIPB2 NPLOC4 NR1H2 NR1H3 NRARP NRBP1 NRIP1 NRIP3 NRROS NRSN2 NSD2 NSD3 NTAN1 NUDT4 NUP62CL NUP88 OAT OAZ2 OLFML2B OR6K3 ORAI2 ORC1 ORMDL3 OSBP2 OSBPL5 OTUD5 OTUD7B OXSR1 P2RX1 P2RY14 P2RY8 PA2G4 PABPC1 PABPC3 PACS1 PACS2 PAOX PAQR7 PARP14 PARVB PATZ1 PAX5 PBX1 PC PCBP2 PCBP3 PCCB PCDH1 PCDHGC3 PCIF1 PCK2 PCMTD2 PCOLCE2 PCSK1N PCSK6 PCYT1B PDCD1 PDE2A PDK4 PDSS1 PECAM1 PER1 PEX19 PEX5 PFKL PFKM PGAP3 PGF PGPEP1 PHETA1 PHF13 PHF23 PI4K2A PI4KB PIGQ PIGS PIH1D1 PINK1 PIP4K2B PIP5K1B PIP5K1C PITPNM1 PITPNM2 PKD1L3 PKIG PKLR PLBD2 PLCL2 PLD4 PLEK PLEK2 PLEKHA2 PLEKHG2 PLEKHM2 PLEKHM3 PLIN2 PLPP3 PLSCR1 PLTP PLXNA4 PLXNB3 PNKD PNN PNP PNPLA2 PNPLA7 PNRC1 POFUT4 POGK POLB POLDIP2 POLH POLR1D POLR2A POLR2E POLR3C POM121 POM121C POMZP3 POP7 PPARA PPM1A PPME1 PPOX PPP1R13B PPP1R14A PPP1R16B PPP1R9B PPP6R1 PPP6R2 PRAG1 PRDM1 PRDM11 PRDM16 PRDM2 PRDX2 PRKCE PRKCH PROS1 PROSER3 PRR12 PRRC2A PRRC2B PRRG4 PRRT3 PRTN3 PSKH1 PSMB7 PSMB9 PSMD2 PSME4 PSTPIP2 PTGER2 PTMS PTP4A2 PTPN23 PTPRF PTPRH PTPRO PTTG1 PWWP2B PXDNL PXT1 PYGO2 QRICH1 RAB11B RAB11FIP5 RAB13 RAB24 RAB37 RAB5B RAB6B RABGAP1 RAD23A RANBP17 RAP1GAP RAP2A RAP2B RAPGEF1 RAPGEF2 RASSF1 RBM15B RBM38 RBX1 RCC1L RCCD1 REEP4 RETREG2 RETREG3 REXO1 REXO2 RFESD RFNG RFXANK RGS16 RHAG RHCE RHD RHOB RHOBTB2 RHOC RIMS3 RIOK3 RIPK2 RIPOR1 RIPOR3 RMC1 RMDN3 RMND5A RNASE3 RNF10 RNF103 RNF126 RNF139 RNF14 RNF152 RNF182 RNF187 RNF217 RNF220 RNF26 RNF40 RNF5 RNPEPL1 RNPS1 ROPN1L RPA1 RPL3L RPRD2 RRAGA RREB1 RTL6 RTN4R RTP5 RUNDC3A RUNX3 SACK1A SACK1F SAMD14 SAMD15 SASH1 SBK1 SCRN1 SCT SCYL1 SDC3 SDE2 SDK2 SEC14L5 SEC62 SELENON SELENOP SEMA7A SERPINA2 SERPING1 SERPINI1 SERTAD2 SETD1A SETD1B SF3B3 SH2B3 SH3GL1 SH3GLB2 SH3TC1 SHISA4 SHISA7 SHISA8 SHOX2 SIAH2 SIDT2 SIGLEC6 SIK2 SIK3 SIPA1L3 SIRT3 SKI SLA2 SLC10A3 SLC14A1 SLC15A4 SLC16A1 SLC18B1 SLC1A5 SLC22A23 SLC25A25 SLC25A29 SLC25A42 SLC25A45 SLC29A1 SLC2A1 SLC2A4 SLC2A4RG SLC35B2 SLC35D4 SLC35E1 SLC35E3 SLC36A1 SLC41A1 SLC43A1 SLC44A2 SLC48A1 SLC4A1 SLC50A1 SLC66A2 SLC6A19 SLC6A9 SLC7A1 SLC7A5 SLC7A8 SLC9A7 SLFN14 SLPI SMAD3 SMARCC2 SMARCD1 SMIM5 SMTN SMTNL1 SNAP47 SND1 SNRNP27 SNX22 SNX29 SNX8 SNX9 SOCS1 SOD2 SORBS1 SORBS3 SORD SOX4 SOX5 SPACA9 SPIB SPIC SPINK4 SPIRE1 SPN SPRED1 SPRY2 SPTA1 SRGAP2 SRRD SRSF8 SSNA1 ST3GAL1 ST6GAL1 ST7 STEAP4 STIM1 STK10 STK11 STK17A STK3 STMP1 STRIP2 STRN4 STX11 STX18 STX2 STX5 SUDS3 SUFU SUMF2 SUMO3 SUZ12 SV2A SWT1 SYK SYN1 SYNE3 SYNPO SYT11 TAB3 TAF5L TAF6 TAGAP TAL1 TAMALIN TAP1 TAX1BP1 TBC1D10B TBC1D17 TBC1D22A TBC1D22B TBC1D25 TBCD TBCEL TBL1XR1 TBX21 TBXA2R TCF3 TCN2 TCP11L2 TENT5C TERF2IP TESK1 TEX14 TEX2 TEX48 TEX9 TFDP1 TFDP2 TFF3 TFR2 TFRC TGFA TGFB1I1 TGFBRAP1 TGIF1 TGM2 THAP11 THRA TIFA TIGD5 TIMM23 TIPE1 TKTL1 TLDC2 TM7SF2 TMBIM1 TMCC2 TMEM11 TMEM115 TMEM14B TMEM183A TMEM233 TMEM245 TMEM248 TMEM250 TMEM272 TMEM59L TMEM86B TMEM94 TMEM9B TMT1A TMUB1 TNFRSF10D TNFRSF13C TNFRSF17 TNFSF15 TNK2 TNPO2 TNXB TOB2 TOM1L2 TOP1MT TOX TOX2 TPGS2 TPI1 TPM1 TPP1 TPRG1L TPRN TPT1 TRA2A TRAF7 TRAFD1 TRAK1 TRAK2 TRAPPC9 TRERF1 TRIB3 TRIM58 TRIM8 TRIO TRIP12 TSC1 TSC22D2 TSC22D3 TSHZ1 TSPAN17 TSPAN3 TSPAN4 TSPO2 TTC21A TTC32 TTC7A TTL TTYH3 TUBB4B TUBB6 TUFT1 TULP3 TXNL4B TXNRD1 TZMP1 UBAC1 UBALD1 UBAP1 UBAP2 UBE2E3 UBE2H UBE2M UBE2R2 UBE4B UBP1 UBR4 UBXN10 UCP2 ULK1 UQCR11 UROD UROS USF3 USP21 USP24 USP7 VAC14 VAMP2 VAT1 VAT1L VAV2 VCAM1 VCF1 VEGFB VMA22 VMO1 VPS11 VPS26B VPS4A VPS51 VPS9D1 VSIG2 VTI1B VWF WASF2 WBP1L WDR13 WDR26 WDR45 WDR48 WDR59 WDR81 WDR91 WDTC1 WEE1 WFDC1 WIPI2 WNK1 WWC3 XK XPO1 XPO7 XPR1 YBEY YEATS2 YIPF2 YIPF3 YOD1 YPEL2 YPEL4 YWHAH YY1 ZBED1 ZBED4 ZBP1 ZBTB16 ZBTB22 ZBTB4 ZBTB44 ZBTB5 ZBTB7A ZC3H12D ZFAND2B ZFAND3 ZFAND5 ZFP36L2 ZFP91 ZFPM1 ZFTA ZFYVE1 ZHX2 ZKSCAN2 ZKSCAN8 ZMIZ1 ZMYM3 ZNF185 ZNF200 ZNF213 ZNF217 ZNF267 ZNF276 ZNF3 ZNF346 ZNF358 ZNF362 ZNF385A ZNF395 ZNF414 ZNF580 ZNF581 ZNF592 ZNF598 ZNF608 ZNF609 ZNF628 ZNF653 ZNF70 ZNF703 ZNF746 ZNF747 ZNF768 ZNF777 ZNF8 ZNF831 ZNF853 ZRANB1 ZSCAN29 ZSCAN5A

Column: 41467_2024_48259_MOESM4_ESM.xlsx-Fig_1D-Gene
Genes (168): ABHD3 ACOD1 ANKRD22 ANXA3 APOL1 APOL2 APOL4 APOL6 ASPRV1 ATP23 BAMBI BATF2 BAZ1A BCL2A1 BST2 C21orf91 C9orf152 CARD16 CASP1 CASP4 CCDC194 CCNE2 CD274 CEACAM1 CEP135 CEP57L1 CFAP97D1 CGAS CHORDC1 CHRNB2 CLEC5A CLEC6A CNKSR1 COQ10B CRPPA CSTA CXCL10 CXCL9 DAPP1 DHRS12 DHRS9 DNAH17 DNAJB11 DRC8 DYNLT1 ENAM ENKUR ENPP2 EPCAM EPHB4 ETV7 FAM241A FANCL FAS FBXO6 FCGR1A FCGR3B GBP1 GBP2 GBP3 GBP4 GBP5 GBP6 GPR65 GRAMD1B GSDMC H3-3B HACD4 HCAR2 HCAR3 HELB HGD HLX HNRNPH2 HSP90AA1 HSPA1A HSPE1 IDO1 IDO2 IFI16 IL1B INTS3 IRF1 ITGA10 JCHAIN KCNJ2 KRT5 LARP1B LCP2 LHX2 LIPM LMNB1 LMOD1 LPCAT2 MAP3K7CL MBOAT2 MFSD2A MITD1 MLKL MND1 MNDA MPZL2 MS4A12 MXD3 NCAPG NDUFB3 NEIL3 NFE2L2 NKX3-1 NMI NUP62CL P2RY14 PARP14 PDSS1 PLEK PLSCR1 PNN POLB PRDM1 PRRG4 PSMB9 PSTPIP2 PXT1 RAB24 RANBP17 RCCD1 RIPK2 ROPN1L RPL3L SAMD15 SCT SERPING1 SHISA4 SHOX2 SMTNL1 SNRNP27 SOCS1 SOD2 STEAP4 STK3 STX11 SUZ12 SWT1 TAGAP TAP1 TEX14 TEX48 TEX9 TFF3 TGFA TIFA TLDC2 TMEM272 TMEM59L TNFRSF10D TNFRSF17 TNFSF15 TRA2A TRAFD1 TTC32 TXNL4B UBAP2 VPS9D1 XPO1 ZBP1 ZNF200 ZNF267 ZNF276

Column: 41467_2024_48259_MOESM4_ESM.xlsx-Fig_1E-Genes
Genes (435): A4GALT ABCG2 ACHE ACP5 ACSL6 ACSM3 ADD1 AGBL5 AHSP AIDA AK7 AKAP8L AKT1S1 ALAD ALDH5A1 AMBRA1 AMFR ANK1 ANKH ANKRD9 ANXA7 AP2B1 AP2M1 AP2S1 APOO AQP1 ARG2 ARHGAP23 ARHGEF12 ARHGEF37 ARL4A ARL6IP1 ARRDC2 ART4 ATG13 ATG14 ATG4D ATG9A ATOSB ATP6V1D AUH B4GALT3 BABAM1 BACE2 BAG6 BBC3 BBS12 BCAM BCAS3 BCL2L13 BCL2L15 BNIP3L BPGM BRD4 BRPF3 BSDC1 BSG BTF3 C1orf116 C21orf58 C6orf62 C9orf153 CA1 CA2 CA3 CAPRIN2 CARHSP1 CASTOR2 CAT CCDC157 CCNDBP1 CCNI CCS CD80 CDIPT CDKN2C CDR2 CETN2 CFAP161 CHP1 CHPT1 CISD2 CITED2 CIZ1 CLCN2 CLCN3 CLIC2 CLPX CMAS CNN3 CNPPD1 COPS2 COPS3 CPOX CREB3L1 CREG1 CSDE1 CTNNAL1 CUL4A CYB5A CYBRD1 CYP4F12 DAP DCAF11 DCAF5 DCAF8 DCP1B DCTN4 DDB1 DEPP1 DHX40 DMC1 DPCD DSTYK DYNLL1 DYRK1B DYRK3 E2F2 ECSIT EIF1 EIF2AK1 EIF3J EIF5 ELF3 ELOVL6 EMC3 EMID1 ENDOD1 ENTPD5 EPB42 EPHX1 EPOR ERFE ERG ERMAP ERVFRD-1 FAH FAM117A FAM20B FANCB FANK1 FBXL4 FBXO30 FBXO9 FBXW4 FECH FHDC1 FIS1 FKBP1B FN3K FOXO3 FOXO4 FTH1 FURIN FZR1 GABARAPL1 GABARAPL2 GAL GAPVD1 GCLC GCNT2 GDE1 GDF15 GDPD5 GFOD2 GFUS GHITM GID4 GID8 GLUL GMPR GNAS GPX1 GPX4 GSPT1 GYPB GYPE H1-0 H1-10 H2AC25 H2AJ HACD1 HBB HBD HBM HBQ1 HBS1L HDGF HECTD3 HECTD4 HEPACAM2 HERC1 HES6 HEXIM1 HK1 HMBS HPS1 IBA57 IFI27 IFIT1B IFT122 IGF2 IGF2BP2 IL40 INHBA INPP5K IP6K1 ISCA1 ISCU JUND KANK2 KCNH2 KEL KIF26A KIZ KLF1 KLF3 KLHDC2 KLHDC8A KPNA1 LAPTM4B LGR4 LHPP LNX2 LPIN2 LRRC2 LRRC8A LYL1 MACO1 MAF1 MAN2A2 MAOA MAP1LC3B MAP2K2 MAP2K3 MAP2K7 MARF1 MED25 MFN2 MFSD2B MICALL2 MIMS2 MOK MOSPD1 MPC2 MPP1 MTURN MXD4 MXI1 NAPA NARF NATD1 NBAS NCEH1 NCOA4 NEDD4L NFATC3 NME4 NPIPB2 NRIP3 NSD3 NTAN1 NUDT4 NUP88 OAT OAZ2 OR6K3 ORMDL3 OSBP2 OTUD5 PA2G4 PABPC3 PBX1 PCBP2 PCDH1 PCMTD2 PCSK1N PCYT1B PDE2A PGF PI4K2A PIGQ PINK1 PIP5K1B PKD1L3 PKLR PLCL2 PLEK2 PNP PNPLA2 POLR1D POLR3C PPM1A PPME1 PPOX PRDX2 PROS1 PSME4 PTMS PTPRF RAB11B RAB5B RAB6B RAD23A RAP1GAP RBM38 RBX1 RETREG2 REXO2 RFESD RFNG RGS16 RHAG RHCE RHD RIOK3 RIPOR3 RMC1 RMND5A RNF10 RNF14 RNF152 RNF187 RNF217 RUNDC3A SACK1A SACK1F SDE2 SEC62 SELENOP SERPINI1 SH3GLB2 SHISA7 SIAH2 SIK3 SLC14A1 SLC18B1 SLC1A5 SLC22A23 SLC2A1 SLC2A4 SLC43A1 SLC48A1 SLC4A1 SLC6A19 SLC6A9 SLC7A5 SLFN14 SMIM5 SORBS1 SPINK4 SPTA1 SRGAP2 SRRD SRSF8 ST3GAL1 ST7 STK11 STK17A STMP1 STRIP2 STX18 STX2 SUDS3 TAB3 TAL1 TAX1BP1 TBC1D17 TBC1D22B TBC1D25 TBCEL TCP11L2 TENT5C TERF2IP TFDP1 TFDP2 TFR2 TFRC TGM2 TIMM23 TM7SF2 TMCC2 TMEM11 TMEM14B TMEM183A TMEM233 TMEM245 TMEM86B TNK2 TNXB TPGS2 TPM1 TPRG1L TPT1 TRAK2 TRIM58 TRIP12 TSPO2 TUFT1 UBAC1 UBALD1 UBAP1 UBE2E3 UBE2H UBXN10 UCP2 UQCR11 UROD UROS USP7 VAT1L VCF1 VTI1B WASF2 WDR26 WDR45 WDR59 WDTC1 WIPI2 WNK1 WWC3 XK XPO7 YIPF2 YIPF3 YOD1 YPEL4 ZBTB44 ZFAND2B ZFAND3 ZFYVE1 ZNF346 ZNF653 ZNF777 ZRANB1

Column: 41467_2024_48259_MOESM4_ESM.xlsx-Fig_4B-Kenyan_Children; 41467_2024_48259_MOESM4_ESM.xlsx-Fig_S6-Kenyan_Children
Genes (1722): A4GALT ABCD1 ABCG2 ABHD14B ABHD15 ABHD3 ABHD4 ABHD6 ABL1 ABT1 ABTB3 ACAA2 ACADS ACADVL ACE ACHE ACOD1 ACP2 ACP5 ACSL6 ACSM3 ACTB ADAMTS2 ADAMTS3 ADARB1 ADAT1 ADCY9 ADD1 ADD2 ADGRG5 ADISSP ADNP ADNP2 ADRB2 AEBP1 AEN AFF3 AGAP3 AGBL5 AGO1 AGPAT3 AGPAT4 AHDC1 AHSP AIDA AK7 AKAP8L AKNA AKR7A2 AKT1 AKT1S1 AKT2 ALAD ALDH5A1 ALDH6A1 ALDOC ALKBH5 ALOX15B ALS2 AMBRA1 AMFR AMMECR1L AMPD2 AMPD3 ANK1 ANKH ANKLE1 ANKRD22 ANKRD27 ANKRD33 ANKRD9 ANO9 ANOS1 ANXA3 ANXA7 AP1B1 AP2B1 AP2M1 AP2S1 AP3S2 APMAP APOBEC3C APOC1 APOE APOL1 APOL2 APOL4 APOL6 APOO APRT AQP1 ARAF ARG1 ARG2 ARHGAP17 ARHGAP23 ARHGAP35 ARHGAP4 ARHGEF12 ARHGEF37 ARHGEF5 ARID1B ARIH2 ARL10 ARL4A ARL4D ARL6IP1 ARNT ARPP19 ARRDC2 ART4 ASAP3 ASB13 ASPRV1 ASXL1 ATF5 ATG13 ATG14 ATG2B ATG4A ATG4D ATG9A ATN1 ATOSB ATOX1 ATP1B1 ATP23 ATP2A3 ATP2B1 ATP5F1B ATP6V0E2 ATP6V1D ATP8B2 ATXN1L ATXN2L ATXN7L1 ATXN7L2 AUH AXIN1 AZU1 B3GNT7 B4GALT1 B4GALT3 BABAM1 BACE2 BAG6 BAHD1 BAMBI BAP1 BATF2 BAZ1A BBC3 BBS12 BBS7 BCAM BCAS3 BCAT1 BCL11B BCL2A1 BCL2L11 BCL2L13 BCL2L15 BCL6 BCL7A BCL9L BCOR BHLHE40 BLCAP BLK BLTP2 BLTP3A BMF BNIP3L BORCS6 BPGM BRAT1 BRD3 BRD4 BRPF3 BSDC1 BSG BSPRY BST2 BTBD9 BTD BTF3 BTN3A1 C16orf86 C1QA C1QB C1QC C1orf116 C21orf58 C21orf91 C2CD2L C2CD4B C6orf136 C6orf62 C9orf152 C9orf153 CA1 CA2 CA3 CA4 CABIN1 CABP4 CALCOCO1 CALHM1 CALHM2 CAMK1D CAMSAP1 CAPNS1 CAPRIN2 CAPS CARD11 CARD16 CARHSP1 CARNS1 CASP1 CASP2 CASP4 CASTOR2 CAT CBFA2T2 CBFA2T3 CBLB CBX7 CC2D1B CCDC106 CCDC157 CCDC194 CCDC57 CCDC6 CCDC69 CCDC9B CCM2 CCNDBP1 CCNE2 CCNG1 CCNI CCNY CCR3 CCS CD177 CD22 CD24 CD247 CD27 CD274 CD36 CD40LG CD6 CD79A CD79B CD80 CD84 CD99 CD99L2 CDC25B CDC42 CDC42EP4 CDIPT CDK16 CDK5RAP3 CDKN1B CDKN2C CDR2 CDYL2 CEACAM1 CEACAM6 CEACAM8 CEBPE CELSR2 CENPB CEP135 CEP57L1 CERK CETN2 CFAP161 CFAP97D1 CGAS CHMP7 CHORDC1 CHP1 CHPT1 CHRAC1 CHRNB2 CHST12 CHST7 CIB1 CIC CIRBP CISD2 CITED2 CIZ1 CKAP4 CLC CLCF1 CLCN2 CLCN3 CLDN5 CLDN7 CLEC1B CLEC5A CLEC6A CLIC2 CLIP2 CLIP3 CLN8 CLPB CLPS CLPX CMAS CMKLR1 CMTM8 CNIH4 CNKSR1 CNN3 CNNM3 CNNM4 CNOT12 CNPPD1 CNR2 COL6A2 COL6A3 COPS2 COPS3 COQ10B COQ8A CORO1B CORO1C CPOX CPT1A CPTP CREB3L1 CREB3L3 CREBL2 CREG1 CRISPLD2 CRKL CRPPA CRTC2 CRYL1 CSDE1 CSF1R CSNK1G2 CSNK2A1 CSNK2A2 CSNK2B CSTA CTBP1 CTCF CTDNEP1 CTIF CTNNA1 CTNNAL1 CTSB CTSD CTSF CTSG CTSL CUEDC1 CUL4A CXCL10 CXCL9 CXCR6 CXXC5 CYB561D1 CYB5A CYB5R1 CYB5R3 CYBRD1 CYLD CYP1B1 CYP4F12 CYTH1 DAAM2 DAB2IP DAG1 DAP DAPK1 DAPP1 DBN1 DCAF11 DCAF5 DCAF8 DCLRE1B DCP1B DCTN4 DDB1 DDHD2 DDIT4 DDX6 DEFA1 DEFA1B DEFA3 DEFA4 DENND4B DEPP1 DESI1 DGLUCY DHRS12 DHRS3 DHRS9 DHX32 DHX40 DIAPH1 DIP2A DIPK1B DMC1 DMWD DNAH17 DNAJA3 DNAJB11 DNAJC18 DNAJC30 DNAJC4 DNASE2 DNMBP DOHH DPCD DRC8 DSP DSTYK DTHD1 DTX1 DTX4 DUSP14 DUSP15 DUSP16 DUSP2 DUSP22 DUSP7 DUSP8 DVL2 DVL3 DYNLL1 DYNLL2 DYNLT1 DYRK1B DYRK3 E2F1 E2F2 EBF1 EBI3 ECSIT EDC3 EEF2 EEF2K EEIG1 EFNA1 EFNA3 EHD3 EIF1 EIF2AK1 EIF2AK4 EIF2D EIF3F EIF3J EIF4G1 EIF5 EIF5A ELANE ELF3 ELOVL6 EMC3 EMID1 ENAM ENDOD1 ENKUR ENPP2 ENTPD5 ENTREP3 EOMES EP400 EPB42 EPCAM EPHB2 EPHB4 EPHB6 EPHX1 EPHX2 EPM2A EPN1 EPOR EPS8 ERAL1 ERBB2 ERF ERFE ERG ERMAP ERVFRD-1 ESYT1 ETS2 ETV7 EXOC6B EXOSC1 EXOSC10 EZR F2R FAH FAM117A FAM131A FAM13B FAM167A FAM171A1 FAM20B FAM234A FAM234B FAM241A FAM3A FAM43A FAM53B FAM78A FAM89B FANCB FANCL FANK1 FAS FBLN2 FBXL18 FBXL20 FBXL4 FBXO10 FBXO30 FBXO34 FBXO38 FBXO42 FBXO6 FBXO9 FBXW4 FBXW5 FCER1A FCGBP FCGR1A FCGR3B FCHO1 FCMR FCRL3 FDFT1 FECH FEM1B FHDC1 FHL3 FIS1 FKBP1B FKBP5 FLNA FLT3LG FLVCR2 FMNL2 FN3K FN3KRP FNBP1 FNDC10 FOLR3 FOXC1 FOXJ2 FOXK2 FOXN3 FOXO1 FOXO3 FOXO3B FOXO4 FOXP4 FRMPD3 FTH1 FUCA1 FURIN FUZ FYCO1 FZR1 G6PD GABARAPL1 GABARAPL2 GADD45A GAL GALNT10 GALNT6 GAPT GAPVD1 GARRE1 GATAD2A GATAD2B GBP1 GBP2 GBP3 GBP4 GBP5 GBP6 GCLC GCNT2 GDE1 GDF15 GDPD5 GET3 GFOD1 GFOD2 GFUS GGA2 GHDC GHITM GID4 GID8 GIPC1 GIPC3 GIT1 GLA GLG1 GLUL GMPR GNA11 GNAS GNL1 GNS GOLGA8A GPAA1 GPATCH8 GPER1 GPI GPNMB GPR137 GPR55 GPR65 GPRIN1 GPX1 GPX3 GPX4 GRAMD1B GRAP GRB10 GSDMC GSE1 GSK3A GSPT1 GTF2I GYG1 GYPB GYPE H1-0 H1-10 H1-2 H2AC18 H2AC19 H2AC20 H2AC25 H2AJ H2BC5 H3-3B HABP4 HACD1 HACD4 HADHA HBB HBD HBM HBQ1 HBS1L HCAR2 HCAR3 HCFC1 HCN4 HDAC3 HDAC5 HDGF HECTD1 HECTD3 HECTD4 HELB HEPACAM2 HERC1 HES6 HEXIM1 HGD HGSNAT HIGD1A HILPDA HIP1R HIPK1 HK1 HK3 HLA-DOA HLA-DQA2 HLX HMBS HMCES HMG20B HMGA1 HMOX1 HNRNPH2 HNRNPUL1 HNRNPUL2 HOXB2 HPCAL4 HPS1 HPS6 HPSE HSF1 HSH2D HSP90AA1 HSPA1A HSPB1 HSPE1 HUWE1 HVCN1 IBA57 ICAM2 ID3 IDO1 IDO2 IFI16 IFI27 IFIT1B IFIT2 IFNLR1 IFRD2 IFT122 IGF2 IGF2BP2 IKZF3 IL10RA IL11RA IL16 IL18R1 IL18RAP IL1B IL1R2 IL24 IL40 ILRUN IMP3 INF2 INHBA INPP5K INTS3 IP6K1 IRAK3 IRF1 IRF2BP1 IRF2BP2 IRF3 IRS2 ISCA1 ISCU ITGA10 ITGA2B ITGA9 ITGAD ITGB3 ITGB7 ITPKB ITPR1 ITPR3 JADE1 JADE2 JCHAIN JMY JUND JUP KANK2 KANSL3 KAT6B KATNB1 KCNAB2 KCNG1 KCNH2 KCNJ2 KCNMA1 KCNQ1 KCTD20 KDM2B KDM3A KDM3B KDM5B KEL KHNYN KIAA0930 KIAA1191 KIF1B KIF26A KIZ KLF1 KLF11 KLF13 KLF16 KLF3 KLHDC2 KLHDC3 KLHDC7B KLHDC8A KLHL18 KLHL21 KLHL22 KLHL24 KLHL3 KLK1 KLRB1 KMT5C KPNA1 KPNA6 KRT5 LAG3 LAMB2 LAMTOR4 LAPTM4B LARGE1 LARP1 LARP1B LAYN LCK LCP2 LDHA LDLRAD4 LEF1 LENG8 LFNG LGR4 LHFPL2 LHPP LHX2 LILRA3 LILRB2 LIMD1 LIME1 LIPM LMNB1 LMOD1 LMTK3 LNX2 LPCAT2 LPIN2 LRFN3 LRP5 LRRC2 LRRC47 LRRC56 LRRC8A LRRN3 LSM12 LTB LTBP4 LTO1 LY9 LYL1 LYSMD2 MACIR MACO1 MADD MAF1 MAFK MAN1A1 MAN1B1 MAN1C1 MAN2A2 MAOA MAP1LC3B MAP2K2 MAP2K3 MAP2K7 MAP3K14 MAP3K20 MAP3K7CL MAP4 MAP4K1 MAP7D1 MARCKSL1 MARF1 MARK4 MATK MAVS MAZ MBD3 MBOAT2 MCEMP1 MCM3AP ME1 MECP2 MED25 MEPCE METTL16 METTL9 MEX3D MFHAS1 MFN2 MFNG MFSD2A MFSD2B MFSD6 MGAT3 MGLL MGME1 MICAL3 MICALL2 MIDEAS MIF4GD MIMS2 MINK1 MINPP1 MIS18A MITD1 MKNK2 MLC1 MLKL MLLT6 MLXIP MMP24OS MMP9 MMRN1 MMS19 MN1 MND1 MNDA MOK MOSPD1 MPC2 MPIG6B MPO MPP1 MPRIP MPST MPZL2 MRI1 MRPL37 MRPS16 MRPS6 MS4A12 MS4A3 MS4A4A MSI2 MT-CO1 MTCL2 MTHFD1 MTHFR MTMR1 MTMR12 MTMR8 MTRFR MTSS1 MTSS2 MTURN MVB12B MXD3 MXD4 MXI1 MYH3 MYL6 MYL6B MYLIP MYO18A MYO1C MYO7A MYRF NAA80 NAGLU NAPA NARF NATD1 NAV1 NBAS NCAPG NCEH1 NCKIPSD NCOA4 NCOA6 NCOR2 NCR3 NDUFAF3 NDUFB3 NECAB3 NECTIN1 NEDD4L NEIL3 NELFB NFATC1 NFATC2 NFATC2IP NFATC3 NFE2L2 NFIC NHLRC4 NHSL3 NKTR NKX3-1 NLN NME4 NMI NMT2 NOMO2 NOP9 NOSIP NOTCH3 NPIPB2 NPLOC4 NQO2 NR1H2 NR1H3 NR2C2AP NRARP NRBP1 NRDC NREP NRIP1 NRIP3 NRROS NRSN2 NSD2 NSD3 NTAN1 NUDT4 NUP62CL NUP88 OAT OAZ2 OLFML2B OR6K3 ORAI2 ORC1 ORMDL3 OSBP2 OSBPL5 OSGIN2 OTUD5 OTUD7B OXA1L OXSR1 P2RX1 P2RY10 P2RY14 P2RY8 P4HA1 PA2G4 PABPC1 PABPC3 PACS1 PACS2 PADI4 PAFAH2 PAOX PAQR7 PARP14 PARVB PATZ1 PAX5 PBX1 PC PCBP2 PCBP3 PCCB PCDH1 PCDHGC3 PCED1B PCIF1 PCK2 PCMTD2 PCOLCE2 PCSK1N PCSK6 PCYT1B PDCD1 PDE2A PDE7A PDE9A PDK4 PDSS1 PDZD4 PECAM1 PER1 PEX19 PEX5 PFKL PFKM PGAP3 PGF PGPEP1 PHETA1 PHF13 PHF23 PI4K2A PI4KB PID1 PIGQ PIGS PIH1D1 PINK1 PIP4K2B PIP5K1B PIP5K1C PIR PITPNM1 PITPNM2 PKD1L3 PKIA PKIG PKLR PLA2G4B PLBD2 PLCG1 PLCL2 PLD4 PLEK PLEK2 PLEKHA2 PLEKHG2 PLEKHM2 PLEKHM3 PLIN2 PLOD1 PLPP3 PLSCR1 PLTP PLXNA4 PLXNB3 PNKD PNN PNP PNPLA2 PNPLA7 PNRC1 POFUT2 POFUT4 POGK POLB POLDIP2 POLE3 POLH POLR1D POLR2A POLR2E POLR3C POM121 POM121C POMP POMZP3 POP7 PPARA PPARG PPM1A PPME1 PPOX PPP1R13B PPP1R14A PPP1R16B PPP1R9B PPP6R1 PPP6R2 PRAG1 PRDM1 PRDM11 PRDM16 PRDM2 PRDX2 PRKCE PRKCH PROS1 PROSER3 PRR12 PRRC2A PRRC2B PRRG4 PRRT3 PRTN3 PSKH1 PSMB6 PSMB7 PSMB9 PSMD2 PSME4 PSTPIP2 PTGER2 PTMS PTP4A2 PTPN23 PTPRF PTPRH PTPRO PTTG1 PWWP2B PXDNL PXT1 PYCR1 PYGO2 QRICH1 QSOX1 RAB10 RAB11B RAB11FIP5 RAB13 RAB24 RAB37 RAB5B RAB6B RABGAP1 RABL2B RAD23A RANBP17 RAP1GAP RAP2A RAP2B RAPGEF1 RAPGEF2 RASAL3 RASSF1 RASSF5 RASSF7 RBM14 RBM15B RBM33 RBM38 RBM5 RBX1 RCC1L RCCD1 RDH13 REEP4 REPIN1 RETREG2 RETREG3 REX1BD REXO1 REXO2 RFESD RFNG RFXANK RGS16 RHAG RHCE RHD RHOB RHOBTB2 RHOC RHOT1 RIMS3 RIOK3 RIPK2 RIPOR1 RIPOR3 RMC1 RMDN3 RMND5A RNASE3 RNF10 RNF103 RNF126 RNF139 RNF14 RNF144B RNF152 RNF182 RNF187 RNF217 RNF220 RNF26 RNF40 RNF5 RNPEPL1 RNPS1 ROPN1L RPA1 RPA2 RPL3L RPRD2 RPS4X RPS6KA5 RRAGA RREB1 RTL6 RTN4R RTP5 RUNDC3A RUNX3 S100A12 S100A8 S100A9 S1PR1 SACK1A SACK1F SAMD14 SAMD15 SAMD3 SAP30 SASH1 SAT1 SBF1 SBK1 SCML4 SCPEP1 SCRN1 SCT SCYL1 SDC3 SDE2 SDK2 SEC14L5 SEC62 SELENON SELENOP SEMA4F SEMA7A SEPTIN1 SEPTIN6 SERPINA2 SERPING1 SERPINI1 SERTAD2 SETD1A SETD1B SF3B3 SFI1 SGSM2 SH2B3 SH3GL1 SH3GLB2 SH3TC1 SHISA4 SHISA7 SHISA8 SHISAL2A SHOX2 SIAH2 SIDT2 SIGLEC6 SIK2 SIK3 SIPA1L3 SIRT3 SKAP1 SKI SLA2 SLC10A3 SLC14A1 SLC15A4 SLC16A1 SLC18B1 SLC1A5 SLC22A23 SLC22A4 SLC25A25 SLC25A29 SLC25A42 SLC25A45 SLC29A1 SLC2A1 SLC2A11 SLC2A4 SLC2A4RG SLC35B2 SLC35D4 SLC35E1 SLC35E3 SLC36A1 SLC41A1 SLC43A1 SLC44A2 SLC48A1 SLC4A1 SLC50A1 SLC66A2 SLC6A19 SLC6A9 SLC7A1 SLC7A5 SLC7A6 SLC7A8 SLC9A7 SLFN14 SLPI SMAD3 SMARCC2 SMARCD1 SMIM5 SMPDL3A SMTN SMTNL1 SNAP47 SND1 SNRNP27 SNRNP70 SNX22 SNX29 SNX8 SNX9 SOCS1 SOD1 SOD2 SORBS1 SORBS3 SORD SOX4 SOX5 SOX8 SPACA9 SPIB SPIC SPINK4 SPIRE1 SPN SPRED1 SPRY2 SPTA1 SRGAP2 SRPK1 SRRD SRSF5 SRSF8 SSNA1 ST3GAL1 ST6GAL1 ST7 STEAP4 STIM1 STK10 STK11 STK17A STK3 STMN3 STMP1 STOM STRIP2 STRN4 STX11 STX18 STX2 STX5 SUDS3 SUFU SUMF2 SUMO3 SUZ12 SV2A SWT1 SYK SYN1 SYNE3 SYNPO SYT11 TAB3 TAF5L TAF6 TAGAP TAL1 TAMALIN TAP1 TARBP1 TAX1BP1 TBC1D10B TBC1D10C TBC1D17 TBC1D22A TBC1D22B TBC1D25 TBC1D8 TBCD TBCEL TBL1XR1 TBX21 TBXA2R TCF3 TCF7 TCN1 TCN2 TCP11L2 TENT5C TERF2IP TESK1 TESPA1 TEX14 TEX2 TEX48 TEX9 TFDP1 TFDP2 TFF3 TFR2 TFRC TGFA TGFB1I1 TGFBRAP1 TGIF1 TGM2 THAP11 THRA TIFA TIGD5 TIMM23 TIMP1 TIPE1 TKTL1 TLDC2 TM7SF2 TMBIM1 TMC6 TMCC2 TMEM11 TMEM115 TMEM14B TMEM183A TMEM204 TMEM233 TMEM245 TMEM248 TMEM250 TMEM259 TMEM268 TMEM272 TMEM59L TMEM86B TMEM8B TMEM94 TMEM9B TMT1A TMUB1 TNFRSF10D TNFRSF13C TNFRSF14 TNFRSF17 TNFRSF25 TNFSF15 TNK2 TNPO2 TNXB TOB2 TOM1L2 TOP1MT TOR2A TOX TOX2 TPGS2 TPI1 TPM1 TPM2 TPP1 TPRG1L TPRN TPT1 TRA2A TRABD2A TRADD TRAF7 TRAFD1 TRAK1 TRAK2 TRAPPC9 TRERF1 TRIB3 TRIM58 TRIM8 TRIO TRIP12 TSC1 TSC22D2 TSC22D3 TSEN54 TSHZ1 TSPAN17 TSPAN3 TSPAN32 TSPAN4 TSPO2 TSPOAP1 TSPYL2 TTC21A TTC32 TTC7A TTL TTYH3 TUBB4B TUBB6 TUBGCP5 TUFT1 TULP3 TXN TXNL4B TXNRD1 TZMP1 UBA7 UBAC1 UBALD1 UBAP1 UBAP2 UBE2E3 UBE2H UBE2M UBE2R2 UBE4B UBP1 UBQLN1 UBR4 UBXN10 UCP2 UCP3 ULK1 UQCC3 UQCR11 UROD UROS USF3 USP21 USP24 USP7 VAC14 VAMP1 VAMP2 VAT1 VAT1L VAV2 VCAM1 VCAN VCF1 VEGFB VMA22 VMO1 VNN1 VPS11 VPS26B VPS4A VPS51 VPS9D1 VSIG2 VTI1B VWF WASF2 WBP1L WDR13 WDR26 WDR45 WDR48 WDR59 WDR81 WDR82 WDR91 WDTC1 WEE1 WFDC1 WIPI2 WNK1 WRAP73 WSB1 WWC3 XK XPO1 XPO7 XPR1 YBEY YEATS2 YIPF2 YIPF3 YOD1 YPEL2 YPEL4 YWHAH YY1 ZBED1 ZBED4 ZBP1 ZBTB16 ZBTB22 ZBTB4 ZBTB44 ZBTB5 ZBTB7A ZC3H12D ZCCHC14 ZCCHC3 ZDHHC8 ZFAND2B ZFAND3 ZFAND5 ZFP14 ZFP36L2 ZFP42 ZFP91 ZFPM1 ZFTA ZFYVE1 ZHX2 ZKSCAN2 ZKSCAN8 ZMIZ1 ZMYM3 ZNF134 ZNF185 ZNF200 ZNF213 ZNF217 ZNF267 ZNF276 ZNF3 ZNF346 ZNF358 ZNF362 ZNF385A ZNF395 ZNF414 ZNF426 ZNF512 ZNF540 ZNF580 ZNF581 ZNF592 ZNF598 ZNF608 ZNF609 ZNF614 ZNF628 ZNF653 ZNF683 ZNF69 ZNF70 ZNF703 ZNF746 ZNF747 ZNF768 ZNF777 ZNF8 ZNF831 ZNF853 ZNHIT1 ZRANB1 ZSCAN18 ZSCAN29 ZSCAN5A
